Gene lists read by software from the paper's tables and supplementary files (Rummagene). Names were converted to human gene symbols, whatever the organism studied; row order is not kept.

Genes (21): UNC50, TBC1D12, HERC6, CCR2, MAP3K2, PDK1, CXCR2, CYP1B1, ENDOV, TMEM106A, CCR5, SLFN11, CXCL8, CXCL5, ALDH1L2, PELI1, CCRL2, RNF213, ACSL1, SLFN14, GGA3
Column: 12977_2024_652_MOESM2_ESM.xlsx-Supplementary_table_3-Supplementary_Table_3_HERV_loci_with_their_neighboring_loci_which_were_expressed_in_activated_cells

Paper: PMC11533341
